Gene lists read by software from the paper's tables and supplementary files (Rummagene). Names were converted to human gene symbols, whatever the organism studied; row order is not kept.

Genes (22): APOA5 ARCN1 CCL15 CFH CFHR5 DSG2 FLRT3 FN1 KLRB1 LHB MTHFS NRP1 PCSK9 PTGFRN SCARF2 SELPLG SERPINA1 SERPINF1 SFTPB SHBG ST3GAL1 UROS
Column: ACEL-23-e14266.nxml-TABLE_1-Proteins

Genes (351): ACAP2 ADAM23 AFP AGER AK1 ALDH3B1 ALPG ALPP ANGPTL3 ANKRD27 ANTXR2 ANXA2 AOC2 AP1G2 APOM ARL4D ARSB ARSK ATRN BDH2 BGN BOC BPI BPNT1 BST1 BTNL8 C1GALT1C1 C1QC C1QL1 C1RL CA10 CADM1 CCDC126 CCL14 CCL15 CCL18 CCL25 CCL3 CCL5 CCN5 CCT5 CD14 CD274 CD300E CD46 CD48 CD58 CD5L CD72 CDH5 CDON CFH CFHR1 CFHR4 CFHR5 CFI CFP CHL1 CHST9 CLN5 CLPS CLSTN1 CMBL CMPK1 CNRIP1 COCH COL6A2 COL6A3 COLEC12 CPA4 CPB2 CPM CPOX CPXM1 CPZ CRAT CREG1 CRHBP CRISPLD2 CRLF1 CRYGD CSF1R CST3 CST4 CST5 CST7 CTSD CTSO CTSV CXCL16 CYB5R2 CYRIB DARS2 DBNL DCLK1 DCTPP1 DLK1 DLK2 ECM1 EDAR EFNB2 EGFR ENPEP ENPP2 ENPP6 ENTPD5 EPHB1 EPHB4 ESAM ESD EVL FAM151A FAM177A1 FAS FBLN1 FBLN5 FCER2 FCN1 FCRL6 FGFR1 FGR FJX1 FKBP1B FLRT3 FN1 FRZB FSTL1 FUT5 GAA GAS6 GFRA1 GFRA2 GLB1 GLCE GLIPR2 GLRX2 GPC5 GSTA1 GSTP1 H6PD HAVCR1 HBZ HEXB HGFAC HK2 HLA-DQA2 HS6ST1 HSD17B14 HSPA1B HTRA1 ICAM1 ICAM4 IDUA IFI16 IGDCC4 IGF1R IGFBP2 IGLL1 IL12B IL13RA1 IL16 IL17B IL18 IL18RAP IL20RA IL27RA IL36R IRF3 ISG15 ISOC1 ITPKA KIAA1549L KIR2DL4 KLK10 KLK13 KLK7 KLKB1 KLRB1 LEFTY2 LEPR LGALS2 LGMN LILRA3 LILRA4 LILRB2 LILRB3 LOXL3 LPO LRIG1 LRP8 LRRC32 LRRC4B LY9 MAN1C1 MAPK8 MAPKAPK2 MARK3 MATN2 MDK METTL24 MGAT2 MGP MIA MPG MRC1 MSMB MTHFS MTHFSD MYORG NADK NAGPA NAP1L4 NBL1 NCAM1 NCAM2 NCR3 NDST1 NEGR1 NID1 NID2 NLGN1 NLGN2 NLGN4X NMB NMRK1 NOG NPPB NPTXR NRP1 NT5E NTRK3 NUDT2 OAS1 OLFM1 OLFML3 OSMR OXT PCDH10 PCOLCE2 PCSK9 PDCD5 PFKM PIGR PIP PIR PLA2G2A PLEKHA7 PLG PLXNA1 PNKP PNLIPRP2 PNP PPIE PRCP PRSS1 PRSS27 PRSS57 PSAT1 PTGR1 PXDN PYY PZP QPCTL RAB31 REG3G RELT RNASE1 RNASE2 ROR1 ROR2 RRM1 S100A12 S100A14 S100A16 S100A6 SAR1A SCARA5 SCARF1 SCARF2 SCUBE1 SCUBE3 SELL SELPLG SEMA4A SEMA5A SEMA6A SEMA6B SERPINA1 SERPINA4 SERPINA7 SERPINA9 SERPINB13 SERPINF1 SF3B4 SFTPB SGK3 SHBG SHH SHMT1 SIGLEC14 SLAMF6 SMAP1 SMOC2 SNUPN SPARCL1 SPINK1 SPINK2 SPINK5 SRA1 SRI ST3GAL1 TAC1 TAPBPL TBCE TEK TFPI2 TGFBI TIGIT TIMP2 TMEM132B TMEM132C TMEM132D TNC TNFAIP8 TNFRSF1A TNFSF8 TNR TNXB TPI1 TREM2 TWSG1 TYRO3 UBXN2B UGT1A6 UNC5C UNC5D UROS UST VEGFA VEGFD VIT VNN2 VPS26A VSIR VWA2 VWC2 VWF WARS1 WFIKKN1 WFIKKN2 ZG16B
Column: ACEL-23-e14266-s001.docx-0-Proteins

Genes (290): A2ML1 ACAA1 ACAN ACE ACYP2 ADAM19 ADAM22 ADAM23 ADAMTS13 AFM AGRN AKR1B1 ALCAM ALDH1A1 ALDH2 ANXA1 ANXA11 ANXA7 APCS APLP2 APMAP APOA5 APOBEC3G APOF ARB2A ARHGAP45 ARHGEF25 ARSB ASIP AZGP1 B3GAT3 B3GLCT BIN1 BLVRA BPIFA2 BRSK2 BST1 BTN3A3 C1QC C2 CA1 CA10 CASP3 CAT CCDC126 CCL14 CCL15 CCL22 CCL27 CCN2 CD177 CD274 CD33 CD46 CD59 CD72 CDON CFHR1 CHL1 CHRD CHST12 CHST15 CHST9 CLEC1B CLMP CLPS CMPK1 COL2A1 COL3A1 COL9A1 COLEC11 COLEC12 COLGALT1 CPM CPXM1 CR2 CRLF1 CRYBB1 CRYGD CRYZ CSF1R CTSB CXCL12 CXCL16 DCTD DCXR DECR2 DKK1 DLK1 DNAJB12 DPEP1 DSG2 DUT EDAR EFNB2 EGFLAM EGLN1 ELMO1 ENPP5 ENPP6 ENPP7 EPHA2 ERAP1 ERAP2 FAM151A FAM177A1 FAM20A FAP FAS FBLN5 FCGR3B FCN2 FGFR3 FJX1 FKBP4 FLRT2 FN1 FSTL1 GKN2 GLB1 GLIPR2 GLRX2 GM2A GNMT GOLM1 GPCPD1 GSTM4 GSTO1 GSTP1 GZMK H6PD HAPLN4 HBZ HEXB HHIP HPX HRG HS6ST1 HTN3 ICOSLG IGFALS IGFBP5 IGFBP7 IGFLR1 IL15RA IL18 IL1R1 IL1R2 IL1RN IL27RA INPP5B INSR ITPA KLC1 KLK10 KLK13 KLK14 KLK8 KLKB1 KRT5 LAMC2 LAP3 LARGE1 LEPR LHB LILRA4 LOXL3 LRPAP1 LYPD3 LZIC MAN1A2 MANEA MAPK3 MAPK9 MATN2 MAX MIF MMP1 MMP8 MPO MRC2 MRE11 MSMB MTHFSD MTRF1L MVD NAGPA NAXE NCAM2 NEO1 NPNT NPPB NRCAM NTF3 NTN4 NTRK2 NTRK3 PCDH10 PCSK7 PCSK9 PDGFRL PEAR1 PFKM PHPT1 PIGR PLA2R1 PLAU PLEKHA1 PLEKHA7 PLG PLXNB2 POGLUT3 PPIC PPP1R14A PRDX1 PROC PRSS27 PRSS8 PSAP PSAPL1 PSG3 PTGFRN PTHLH PYGL QDPR QPCT RAB22A RBP1 RBP5 RBP7 RCN1 REG3G RELT RFESD RGMA ROR1 RPN1 RRM1 RSPO1 RSPO3 S100A2 SBDS SCARF2 SCG3 SCGB3A1 SELENOW SEMA6A SERPINA12 SERPINA3 SERPINE2 SERPINF1 SIGLEC9 SIRPA SLITRK3 SMOC2 SMPDL3A SOD3 SPARCL1 SPINK2 SPINK7 SPINT2 SPOCK3 SRA1 SRI ST8SIA6 SWAP70 TAGLN2 TESC TFF1 THBS3 THSD1 TIMP2 TIMP4 TMEM106A TMEM132C TNFRSF6B TNFSF14 TP53I3 UAP1 UGDH UROS UXS1 VASN VEGFA VEGFC VOPP1 VTA1 VWC2 WFDC1 ZYX
Column: ACEL-23-e14266-s001.docx-2-Proteins

Genes (341): ACADSB ACE ACHE ACYP2 ADAMTS13 ADAMTSL2 ADH1A ADM AGER AGRN AGRP AKR7A3 ALDH2 AMIGO2 AMY1A AMY2A ANGPTL1 ANTXR2 ANXA1 ANXA11 ANXA2 APOA5 APOH ARG1 ARHGAP1 ARHGEF25 ARRB1 ARSB ASF1A ASPN ATF6B AZGP1 AZU1 B4GALT1 BGN BPIFA2 BPIFB1 BPNT1 BTC C1GALT1C1 C1QL1 C1QTNF5 C1QTNF9 C2 C5 CA1 CA3 CALCB CAMP CAT CBL CCDC126 CCL11 CCL15 CCL3 CCL4 CCL4L1 CCS CD109 CD33 CD46 CD58 CD59 CD68 CD72 CDNF CDON CEL CFL2 CHI3L1 CHIT1 CHKB CHL1 CLPS CMPK1 CNPY3 CNRIP1 COL1A1 COLEC12 COMP CPLX1 CPQ CRAT CREB3L4 CREG1 CRISPLD2 CRLF1 CROT CRYBB1 CRYZ CSNK2B CST3 CST6 CTRB1 CTSS CXCL16 DARS1 DDT DEFB1 DEFB4A DLK1 DNAJB14 DNAJB4 DPEP2 DPT DTYMK EIF1AD ENG ENPEP ERLEC1 ESM1 F13B F5 F8 FAM177A1 FAM3D FAP FCER2 FCGR3B FCN1 FETUB FGFBP1 FGR FLRT3 FN1 G6PD GAA GCLM GDI2 GGPS1 GKN2 GLRX2 GMPR2 GNLY GNMT GOLM1 GP1BA GPCPD1 GPNMB GSS GSTO1 GSTP1 GZMK HAGH HAPLN1 HAPLN4 HEXB HIBCH HLA-DQA2 HPGDS HS6ST1 HSPB1 HTN3 HTRA1 HYAL1 IDI2 IDS IDUA IFNAR1 IGF1R IGLL1 IL11RA IL1RN IL2RA IL2RB IL36R IL7R ISLR2 ITIH5 ITPKA JUND KIR2DL4 KYNU LCN1 LCT LEAP2 LEFTY2 LGMN LILRA2 LILRA5 LMAN2L LRP11 LRP4 LRPAP1 LRRC15 LY9 LYVE1 MANEA MANF MAPK12 MAPKAPK2 MATN2 MAX MFAP2 MGAT2 MINPP1 MMP19 MSMB MSR1 MST1 MTHFD2 MTHFSD MUC16 MYORG NADK NAGK NCAM2 NCF1 NCR3 NDE1 NDRG3 NECTIN4 NELL1 NID1 NMB NME2 NOTCH1 NPPA NPPB NPW NQO1 NQO2 NRP1 NT5C NT5E NUDT12 NUDT5 OBP2B ORM1 PAM PCBD1 PCSK7 PCYOX1 PEAR1 PENK PLAUR PLEK PNP POGLUT3 POLI POR PPA1 PPID PPT1 PRCP PRDX1 PRSS27 PRSS3 PRSS57 PSAPL1 PSG3 PSMB1 PTGFRN PTHLH PTN PYGL PYY PZP RAD23B RARRES2 RBP7 RCN1 REG3G RGS18 RPE RPN1 RRM1 RSPO3 RSPO4 S100A2 SAA1 SAA2 SCGB3A1 SCO2 SCUBE3 SECTM1 SELL SELP SEMA5A SERPINA1 SERPINA11 SERPINA12 SERPINA4 SERPINA5 SERPINB13 SERPINF1 SERPINF2 SF3B4 SFTPD SHANK3 SHMT1 SIGLEC1 SIGLEC14 SIRPA SLAMF6 SMPDL3A ST3GAL1 STAT3 STAT6 STIM1 SULT1A3 SWAP70 TAPBP TCEA2 TCL1A TCN2 TEC TEPSIN TES TESC TFF2 TGFB1 TGM4 TLE5 TLR1 TMEM106A TMEM132B TMEM132C TMEM132D TMEM9 TNFRSF17 TNFRSF1A TNFRSF1B TNFRSF6B TNXB TTL TYMP TYRO3 UBE2F UCMA UGDH UGT1A6 ULK3 UROD UROS USP8 UST VNN2 VOPP1 VWA1 VWC2
Column: ACEL-23-e14266-s001.docx-4-Proteins

Paper: PMC11464143
